Source: Rummagene, which extracts columns of genes from supplementary tables. Genes are given as human symbols even where the study used another organism, and not in the table's order.

Genes (32): ADAMTS7 MRPL44 BAHCC1 LMTK2 OBI1 GUCY1A1 ABCG5 SRRM5 KIF23 H1-3 CHPF2 ST6GAL1 CAMKMT UNC80 CTNS TJP1 NOS3 ADAM11 ADGRV1 STARD9 RETREG3 PEAK1 POLR1B SLC36A3 FAM184B ADAMTSL3 NEIL1 FBN2 PDIA4 TMEM116 DOCK8 IGFBPL1
Column: 40246_2023_471_MOESM3_ESM.docx-0-GENE
Caption: Thirty-four homozygous rare coding non-synonymous variants, belonging to **3**  Additional file 3: Candidate homozygous variants identified in the 6 consanguineous probands

Paper: PMC10026487
